Paper: PMC11286837
Gene lists read by software from the paper's tables and supplementary files (Rummagene). Names were converted to human gene symbols, whatever the organism studied; row order is not kept.

Column: 41598_2024_Article_65018.nxml-Table_1-Symbol
Genes (22): CASP6 NLRP3 GSDMB CASP1 CASP5 GSDMD GPX4 CASP8 TP53 NLRP2 TP63 HMGB1 BAX IL18 TNF AIM2 NLRC4 CASP4 CASP3 IL6 CHMP6 NLRP1
